Source: Rummagene, which extracts columns of genes from supplementary tables. Genes are given as human symbols even where the study used another organism, and not in the table's order.

Genes (13): ASPNAT, ATP5PD, CAMK2B, FAIM2, LYNX1, PHYHIP, PLXNA4, PPP1R9B, PTPRT, RASL10B, SCRT2, VAPB, XKR7
Column: JCMM-28-e70258.nxml-TABLE_2-Hub_Gene

Genes (12): BCL6B, FGF11, GJA9, KATNBL1, MRPL48, PODXL, SDR9C7, TMEM184B, TMIE, TNNT3, YIPF3, ZNF197
Column: JCMM-28-e70258.nxml-TABLE_2-Hub_Gene_1

Genes (25): ASPNAT, ATP5PD, BCL6B, CAMK2B, FAIM2, FGF11, GJA9, KATNBL1, LYNX1, MRPL48, PHYHIP, PLXNA4, PODXL, PPP1R9B, PTPRT, RASL10B, SCRT2, SDR9C7, TMEM184B, TMIE, TNNT3, VAPB, XKR7, YIPF3, ZNF197
Column: JCMM-28-e70258-s003.csv--hubgene

Genes (7): C2, C3, C4A, C5, C6, C7, FUT1
Column: JCMM-28-e70258-s002.csv--Category

Paper: PMC11668728
